Paper: PMC11603294
Gene lists read by software from the paper's tables and supplementary files (Rummagene). Names were converted to human gene symbols, whatever the organism studied; row order is not kept.

Column: 41419_2024_7254_MOESM1_ESM.docx-0-Gene
Genes (9): ACSL4 FTH1 GCLC GCLM GOT1 GPX4 GSS MYC SLC7A11
